Source: Rummagene, which extracts columns of genes from supplementary tables. Genes are given as human symbols even where the study used another organism, and not in the table's order.

Genes (769): HLA-DQB2, DDOST, BUD13, GSK3B, MYCBP2, TCF19, PRRC2A, ATXN7L3, DUSP1, TNFRSF14, MS4A14, HLA-DQA1, RNF186, CHST7, ATAD2B, WASHC5, DLEC1, HLA-DMA, NFKBIB, OSR1, LRP1B, SBNO2, L3MBTL3, FYB1, CIRSR, ZMAT5, MAPKAPK2, MUC22, ERG, PPP2R1A, FLI1, FREM3, SBDS, CCDC134, ADO, BYSL, PABPC1, LYZ, EIF5, KIDINS220, SLC37A4, RC3H1, AP3B1, LINGO2, ARIH2, CTPS1, IL10, CHKB, CISH, CTSZ, AKIRIN2, RALBP1, PSMB9, MEF2A, IRF7, STX3, HMGB1, IL2RA, TRAF2, IFFO1, E2F1, BTBD1, KCNS2, TICAM1, LMF2, ACKR1, RBX1, CFH, BCL10, NFKBIE, DHRS1, ACP5, IFNAR1, ELK1, ITGB2, TMEM176A, C5, MRPL51, CBLL1, PRKCH, NT5C1B-RDH14, RCAN1, BCL9L, MKX, IL23R, LY96, BRAF, ZFP36, PICALM, RAD54B, PIK3R1, PAF1, SCO2, POMC, HLA-DRB1, TRADD, IGSF11, NT5C1B, CADM3, SNAP23, BACH2, IL17A, CFHR3, CBARP, IL22, DAD1, DAB2, RPN1, PHRF1, ICOS, CTR9, C2, HSP90B1, CASP4, PTGER4, PLD3, PPM1D, ECSIT, TLR1, DRAP1, PSCA, TUBA1C, TNFSF8, GYPE, S100A12, APLP1, SGMS1, SFPQ, BAG6, ITPA, BANP, DSG1, CXCR4, ZNF589, NIPBL, HLA-G, CTBP1, MALT1, PRKRA, IFNL1, MS4A6A, CFD, TP53, TAPBP, ACTL6A, TAB1, AUTS2, CCDC22, IGLL1, NME6, ATP6V1B2, PPP1R10, SUOX, UVSSA, MUC5AC, CHUK, TDRD9, NUMA1, SLC2A3, TNFRSF1A, NFATC2, EDAR, RFX5, NCAPD2, NKX2-3, RABGGTA, NLRC5, XKR6, NEUROD4, TYMP, CXCL10, NRROS, SLC35C1, BATF3, ACVR1B, ZSCAN26, GPR31, S100A9, POLR2D, TGFB1, NELFCD, KLRK1, CARD6, IL6, TLR7, SCNM1, UBE2N, MBL2, GIMAP2, RXRA, TNFRSF11A, SRPRA, RAD54L, MAP2K2, CSNK1A1, TSGA10IP, MITF, STAT5B, CBFB, BTK, CASP1, GPR25, OTUD7B, UPK2, CARD9, SPATS1, G6PD, NSMCE2, TRAF3, TRIM26, ETS2, NFYC, CCR6, DYNC2I2, MS4A7, IRF4, RPL10L, LST1, MIB2, LRRFIP2, CCNG1, RPP21, TM9SF1, IKBKE, PPWD1, ICAM1, STK4, SOCS1, NIPSNAP3A, PIGT, IKBKG, NFE2, TLR9, SKIC2, CDK1, SPP1, ATP6AP1, ATP5F1D, NIPAL2, HIF1A, C6orf15, LRRC32, C1GALT1C1L, KAT2B, TLR4, KSR2, TRIB1, OTUD3, MSRA, CIITA, IFNL3, HLA-DOB, GPR183, BBS9, SLC67A1, IQCN, ATP2B4, NFATC1, MIDN, KSR1, APOM, TSPAN4, ADAP2, CEBPB, CLIC1, LSM2, C3, P2RY11, MICA, KAT5, GHITM, CASP12, JUN, MAP3K7, DLG5, CREB1, LTB, TLCD4-RWDD3, IFI30, MED30, ERCC6, JAZF1, AICDA, HLA-DPB1, KAT2A, TBK1, UBE2L3, HLA-DQB1, HSPA1B, GPANK1, MRPL32, PDCD10, GABRG2, MYD88, COMMD7, PRKAA1, AGPAT1, CASP8, IRAK4, TNFSF15, RCL1, IRF2, ANO1, ARAP2, TUBGCP2, MAPK8, FERMT3, ITGAL, S100A8, USP4, AP1AR, CCDC174, MED20, MAPK14, RFXANK, SLC4A1, ZC3H13, EHMT2, IQCH, SEC61A1, TAB2, MAP3K1, IL15RA, WIPF1, FLOT1, MAPK3, SLC39A7, RAB18, FAM50A, MAX, LITAF, IL17RA, RELB, AP1S1, TBCE, TBX1, JUNB, NEDD8, IRAK3, ERBB2, HLA-C, RDH14, CENPK, CBX7, LGALS9, INAVA, PAIP1, RELA, NR3C1, DDAH2, FOXF1, KRAS, TNFAIP3, SLC2A5, IER3, FCGR2B, EEF1A1, EIF2AK2, SAA1, MUC5B, EFEMP1, IRF3, NLRX1, RPN2, MAU2, MRPS17, FOS, TIFAB, CTCF, CNEP1R1, SLITRK5, GMPR2, BRD2, IL20, RNGTT, CRK, PLA2G7, CCDC71, AAGAB, TMTC1, BIRC3, DDX18, TLR2, FUT2, GYPA, ARPC4-TTLL3, NFKB1, RIC8B, GTF2H4, GYPB, PSMB8, COMMD1, EGR2, ABO, H3C8, VPS45, ASCC1, HLA-E, CARD19, GIMAP7, ZMIZ1, MAP2K7, IRF1, EIF2AK1, SLC35A1, MXRA7, TGIF1, PRKN, IL2RG, HDAC3, SNX13, OLFM1, MAP2K6, WAS, KLRC4-KLRK1, FADD, BPTF, DXO, CLCN4, EGFR, PELI1, ELP1, FANCM, TLR10, RORC, CYP2A6, TRAM1, EID2, PGM3, ABCF1, ARPC4, CAMP, CD47, ANKRD55, RAB32, SHARPIN, B3GALNT1, FGF12, AKT1, NAAA, MAP3K8, ASH2L, CNPY2, CCDC88B, TLR8, SAMD9, CSGALNACT1, PRKCQ, A4GALT, STAT3, LPAR2, SPRED2, LEO1, DHX15, NRG3, UBA7, C6orf47, PDPK1, SLC39A4, C1orf141, VCAN, WDR46, DNTTIP1, NLN, CLEC16A, CTSB, NSF, TMEM18, NFKBIZ, HLA-DRA, GPR84, HAT1, ADGRL2, ZNF384, HLA-A, UQCRH, NOD1, SNU13, KMT2D, MAP3K14, GPR18, RNF40, PIK3CA, PDGFB, GOSR2, IL18RAP, B4GALT1, DNAJC17, CFTR, NPL, TTC33, SLC2A9, DMAP1, STAT2, IKZF4, DEPDC5, PRM3, CEBPG, HBB, ICE2, FOXP3, RRAGB, SIGLEC5, AHR, IKZF1, HLA-F, CRACR2B, TMEM176B, MAP2K3, ZCCHC24, PARD3B, IL18R1, EIF2S2, CARD11, PLEKHB2, CD40, EGR1, UQCR10, MEF2C, NUP54, MICB, RBM6, CD27, RAB5C, NFKB2, C3AR1, PPARA, VPS28, SLC18A1, CYBA, CD151, CIMAP1B, JRK, DGKA, IL1B, HAX1, TADA3, NCF4, HFE, MAPKAPK3, MYC, FGF3, USP21, EFR3A, PCDH7, GTF2IRD1, OTULIN, POU2F2, GPX7, COMMD6, MAP2K1, OR9K2, LEF1, GOT1, POLR2E, ADCY4, CEP290, CCL2, IRF9, TRPS1, PFKFB4, KIF15, ZNF703, CYLD, TUT4, NLRP3, E2F7, G6PC3, TNFSF11, FBXL5, YEATS4, SEPHS2, RASSF1, PTPRR, PEG3, RNF31, TMEM258, CR1, DPP10, DBF4, IL12B, PTPN2, NOS2, SKIC8, IRAK1, TMCO4, JAK2, PPAN-P2RY11, HLA-DMB, IRF8, KIF23, POLR2L, HLA-DPA1, HLA-DOA, LY6G5C, NELFE, ATG16L1, LINGO4, PRIM1, REL, IRAK2, RPS26, SPINK4, AQP11, SLC12A5, CD40LG, DMD, TLR5, KRT10, KIF13A, PRF1, ENPP6, GPX4, OAS2, TIRAP, UBE2F, TPST1, SERHL2, MSN, ATF1, TAP2, MAP2K4, TANK, PRKCE, MDC1, NFIC, TMPRSS11F, REC8, FASLG, PIP4K2A, SPIRE1, SMARCC2, CTSS, PPIF, TAP1, HK2, TMED7-TICAM2, ZNF23, SGTB, MAPK7, ZBTB7C, GPAA1, TRIM40, YWHAG, NR1H3, RHOA, BCL3, CD14, CSMD3, HLA-DQA2, MCCD1, CFAP74, CARD10, RWDD3, H3C1, RAC1, SLC38A10, ZFP57, POLR1H, IFNGR2, SRP14, OAS3, NOTCH4, TNF, MAN1C1, IRF5, GPSM3, FOXJ2, PPP2R1B, CSF2RB, YY1, NAMPT, JAGN1, TAB3, RBCK1, DDC, PSORS1C1, LPL, ALG2, FOXM1, STAT1, SLITRK4, TOLLIP, ZNF79, KANSL1, SDE2, SIRT1, CTNND1, TXNDC17, BRD7, LZTS1, PRRT1, FCGR2A, IKBKB, TRAF6, ANGPTL6, EIF3G, CLEC4F, CTNS, IL6ST, TMEM80, HLA-DRB5, CAMLG, ZPBP, NCOA5, WWC3, INTS10, CSNK2B, ATP13A1, SLC26A4, STK11, XPR1, ATF6B, UNG, CDHR3, HYAL3, TRAPPC9, RPSA, VHL, RIPK2, VAMP1, GYPC, CYBB, RFXAP, RIPK1, HLA-B, MUC21, MAPK1, KCNU1, CASP10, PRDM1, RNF25, IFNG, IL19, CFB, CEBPA, TMEM70, DGKQ, TLR6, SMAD7, ZEB2, COP1, GATD1, TYK2, SLC2A8, TFDP1, SERTAD3, TICAM2, IFNL2, INPP5D, COMMD8, TTLL7, NOD2, CD36, DOCK8, VARS2, LCN2, DLG2, PIK3CD, CD19, CDK10, GSDMC, HSPD1, NFKBIA, PNLIPRP3, LBP, GNRH1, CDC42SE2, LACC1
Column: 41587_2023_1964_MOESM3_ESM.xlsx-Supplementary_Table_1-Supplementary_Table_1_List_of_598_perturbed_genes_and_sources

Genes (50): KIDINS220, STK11, IRAK4, TRAF6, MAP2K1, RNF31, EHMT2, MYD88, FOS, PGM3, TLR2, TYK2, TLR1, STAT2, FLI1, AHR, SEPHS2, JUNB, IKBKG, STAT1, DNTTIP1, ALG2, IRAK1, CYLD, MIDN, TAB1, MAPK1, RAB5C, MAPK14, CSNK1A1, HDAC3, MAP3K7, ZFP36, ARPC4, SBDS, RELA, TRIB1, ATXN7L3, IFNAR1, MAP2K2, PPP2R1A, DAD1, HSP90B1, COP1, TIRAP, MEF2C, IKBKB, TNFAIP3, XPR1, YEATS4
Column: 41587_2023_1964_MOESM3_ESM.xlsx-Supplementary_Table_2a-Supplementary_Table_2a_Perturbation_modules_from_knock-out_screen_Figure_5d

Genes (1685): KCNA2, ACHE, NPC1, CSPG4, RNF168, BIN2, CD80, RCAN2, IRF8, MAGEB3, CHST15, APOBEC3A, NRN1, EGLN3, CAPN5, BDKRB2, RAP1GAP2, HSH2D, ANKRD36, GOLPH3L, XIRP1, IFI44L, SPOCK2, PHLDA1, DDHD1, CENPV, IL36G, C2CD4B, FGF11, NIBAN1, TDO2, APOL6, SPRY1, TRIP10, KLF5, RAX, CD84, LONRF2, PLD6, ABI3BP, GSDMB, PLEKHG3, LGALS8, RAB40B, SNAP91, F2R, SLC45A3, PCDHGA10, RSBN1L, FBXL20, S100A16, TREM1, IFIT2, AKAP1, NFKBIZ, LIF, LRRC3B, SHROOM2, VIPR1, IRAG2, CSF1R, ANKMY2, MAF, CIMAP1C, KCNIP2, COL22A1, GPR65, TM4SF19, ELOVL7, CYSLTR2, FTH1, TNFRSF9, VSTM2L, STAT1, NT5C3A, ZP3, SESN1, OLIG1, KCNIP1, PTPN22, GUCY1A1, TSHZ1, PRKCB, STRBP, CGAS, CNIH3, MYO10, PPM1K, KDM6B, GLDN, UBASH3B, ZNF217, CSF2, HOXA9, CAV1, SLN, BMP4, RFTN1, SIGLEC1, B4GALT5, RICTOR, LST1, SUN3, ANKRD45, ATF3, CD7, CRIM1, MYBPH, ARPP21, ME1, WT1, CTSH, WARS1, KIAA1958, EBI3, SCRT2, EXOC3L4, GPR84, TNFSF9, DDX21, ASPH, NDRG2, NPR3, PAG1, CD3G, MMD, FBLN5, SLC39A14, ACVR2A, PSD3, PREX1, PCDHGC4, TNC, FOXO6, MT1E, GNAI1, PIK3R5, PIM3, ALOX15, ARHGEF3, KLK1, DLX3, DENND5A, DENND1B, SERPINF2, CD14, NEDD4L, RPP25, ITPKB, ABHD4, ZNF280D, C22orf42, OSBPL5, DMKN, PBX4, LMO4, IL1A, FBXO16, SETDB2, PCDH17, KALRN, PLK2, EN2, PHACTR1, TRIM38, NEGR1, TUBB2A, LRATD2, OCSTAMP, CLMP, SH3TC1, RNF217, PDLIM1, DENND3, TMEM170B, GFI1, CRHR2, IGDCC3, HES7, BSN, ENDOD1, OLFML2B, DISC1, LDLRAP1, CLIP4, LILRB2, HTR2A, GABRG2, NECTIN3, VWC2, MSMO1, TSLP, STEAP4, MLKL, CDCP1, FZD3, RIN1, APOD, PGR, JDP2, PCDHB11, CD163, CREM, CHST2, NOS1AP, MUC1, SECTM1, CPM, ZNF365, OAS3, PRSS22, RGS8, TRAM2, IL24, GPR88, IL1RN, TNFAIP3, ITGA1, ANKRD13D, PCDHB13, PRKACB, CX3CR1, RNF166, VANGL1, GAL, ZNRF2, ADAMTS14, SORBS1, DNAJB5, SCG5, GABBR2, CFLAR, EGR2, SLAMF7, MS4A14, SAMSN1, HPCAL1, BAIAP2L1, REEP3, ZNF618, HMX2, RPS6KA5, VGLL2, THEM6, IL17RE, DTX4, OR52K2, TIE1, TRIB2, KIRREL1, CD55, NPY1R, SPN, MARCKS, GABRA1, ANXA3, LRRC8B, NTNG1, CIMIP6, CHD4, MMP3, ELK3, SLC12A8, GBP3, TEX14, KLHL24, PLAC8, GATA2, PRSS23, UBE3D, GOLGA8N, VSIR, STING1, ADGRL3, DYRK3, UBE2F, IRAK1BP1, NKAPL, ARRDC4, ATP8B2, TBC1D8, PTPN3, SH3BP5, SMAD5, TRIM47, OASL, NKX2-4, SPTBN1, CDR2L, BASP1, CASP10, SNAI3, ARAP2, ARID4A, SNCB, CD1A, ANGPT1, PPP1R3G, SHB, FOXO1, ISM1, ST6GALNAC4, SERPINI1, GRIP2, KLHDC8B, STRADB, SPNS2, DUSP8, GRXCR2, LYSMD2, SDC4, RNF144B, RBM43, RANBP6, MERTK, FBLN1, PIGR, METTL25, UPB1, PHF21A, ARHGAP20, TNRC18, RASA1, NDRG1, ANKRD29, BOC, STARD4, CFAP161, HESX1, JUP, ALDH5A1, COL11A2, TRIM58, BARX2, PTX3, TRIM7, HRH2, CMYA5, CASS4, FPR3, PEX11A, RERGL, TCHH, PRAG1, MMP17, TMCC3, FHAD1, IL2RB, IGSF1, GPR160, ABTB2, NRSN1, GPD1, SCN1B, TMEM221, ARL4D, FOXA1, RAB37, ZNF608, RRAD, RBM38, STIM2, CXCL9, RHOH, FOSL1, JCAD, P2RX7, PAQR8, KANTR, PDGFD, CTDSP2, IRAK2, EVI2B, PHLDA2, PIM1, TAGAP, STYK1, PPARGC1B, SOD2, DAB2, FAM43A, KITLG, ITGA5, TFAP2C, IRF2BPL, KBTBD7, MTMR12, DGAT2, CTNNA2, FBXO6, MAPKBP1, TLR3, FGF13, RCAN3, CAMKK1, DGKE, SLAMF8, APOL4, HEG1, UBTF, MAP10, ATP23, GBP2, THNSL1, HS3ST3B1, RADIL, NCOR1, FGD4, C4orf54, RHEX, AK5, SVIL, ARHGAP25, PRUNE1, RTN4R, DSPP, NUDT6, CALHM2, ZNF652, CAMK2B, PLAT, PRELID2, SLC22A23, BAZ1B, GPR174, TNFSF4, HSPB3, ZNF521, USP12, GSE1, DOK1, TIMP4, SLC17A5, ASPHD2, PLXNA4, ZNF395, ZFYVE28, CELF5, DENND5B, CBFA2T3, WTAP, B4GALT3, IL18R1, NEK10, OLFM3, RNASEL, MINDY2, EPSTI1, IL12B, IFITM3, RDH8, FLVCR2, SPATA1, PTGER2, MS4A6A, PPP1R14A, FES, TNK2, ACAP1, PITPNC1, RNF125, VASN, DUSP1, EHD1, DOCK8, TIPE2, LDLR, MMP19, OLIG2, NINJ1, MCTP1, ETV4, GFOD1, INSIG1, SERPINE1, SYT7, PCLO, PFKFB4, CD1D, TOMM40L, SKIDA1, INMT, SLCO2B1, ADCK2, TBC1D2, CD38, EDDM13, FAP, WNT5B, GOLPH3, EEIG2, NUGGC, ENTPD1, SSBP4, LRRC8C, JAG1, CGN, OBSCN, NCF2, COL6A1, CEBPD, SUOX, NUB1, HOXD11, APOL1, ANKRD36C, CHD9, MAGI3, PUS7L, ANKRD16, PCOLCE2, CRTAM, INAFM2, C1GALT1, TBX21, IL23A, LMO2, XPC, TRANK1, CEBPE, CCDC87, LAMA3, MALT1, ST3GAL1, LYL1, F3, PLEKHG5, IGSF6, SAMD9L, GPR34, ZFP36L1, XRN1, CD180, KRT15, SDS, DGKG, INPP4A, MMP9, IL16, TSPAN14, SH3RF2, DBN1, AK4, IL17RA, CDKL1, ST3GAL5, BSPRY, CCL4L2, TRIM22, ABCG1, RNF19B, NAT2, DDIT4, VIM, ZNF791, BATF, GABRA4, INPP5D, TNFRSF18, CCDC184, JADE2, CCL18, MCOLN2, SYK, MESP1, PLPPR4, LGI2, LPAR6, GALM, HMX3, MIMS2, RGS16, OGA, NUPR1, HCAR3, CUX2, CCDC85A, FGD2, EFR3B, HMCN1, GUCY1B1, SRSF8, EIF2AK2, SSTR2, NT5DC2, SH3TC2, FZD7, IKZF1, MYO7A, FLT1, PBX1, CYBB, TTC7A, PXYLP1, TXK, TRAF1, RIPK2, GBP7, TET1, NOL4L, SMAD1, SETBP1, LRP1, PLXNA2, CLEC19A, ENOX1, THBD, TRIM9, ELFN1, ANKS1A, ZNF300, HOXB6, KLHL21, ZBTB10, ACVR1, THSD7A, MIDN, SERPINI2, LHX9, NHERF1, IL15RA, PLEKHA4, OLR1, ATP13A2, HDAC5, CCR1, MX2, PLPPR3, MTHFR, ADAMTS4, IL2RA, ZNF827, SELPLG, OTX1, CASP1, PDGFRL, CDK20, NHERF2, FPR1, DPP4, IL12A, SYTL1, TFAP4, SPEF2, LRRN3, MUCL3, EFNA1, OSGEPL1, IER5L, DENND2C, DLL4, FGF9, HAPLN1, DACT1, TRERF1, LAMP3, CD40, SBSN, C2orf92, PLIN2, UCN2, ASB13, STAMBPL1, ATP1B1, KLHDC3, VSIG4, APOBEC3G, PAK5, SLC6A16, CCL19, IFIT3, FCMR, KLHL4, SNX18, PNMA1, ELF3, ENC1, SEMA4B, EXOC3L2, ICOSLG, ANKRD66, MAN1C1, PTGIR, DAPK2, DOCK4, NANOS1, HEY2, SPOCD1, SLC7A2, RXFP1, DUSP7, TNIP3, ATP2B1, SEPHS2, CLEC5A, ZNF385B, CYP26B1, UBE2L6, SNX4, IL7R, TUBB2B, RGS19, SLCO4C1, HNF4G, AHR, NIPAL3, THY1, DOP1B, RASGRF1, ISG20, ANK1, CFH, IL1R2, KLHL30, TSHZ2, PLIN5, MTF2, CBX8, SCIMP, WNT4, AMIGO1, NUMBL, RASGEF1B, ILDR2, TPCN1, DUSP2, FAM117B, SAMD11, MMP10, MMRN2, SLC16A6, CSGALNACT1, FCAR, SLC1A2, HCN4, ADORA2A, RHOG, CYP19A1, DNMT3B, RAP2C, FHL3, UBL4B, PAQR5, IDO1, SEMA4D, PIK3C2B, CBR3, ITGB8, JMJD1C, TAP1, RNF213, C11orf96, IQSEC2, TFPI2, NEXN, CLEC4E, TNFAIP8, MRAS, WDR93, SLAMF6, KLHL13, GIMAP4, CACNB4, CHN2, TRAFD1, CAPSL, SNN, SGTB, CLEC9A, SOBP, DDR1, GPAT3, NGFR, ADORA3, BMPER, DNAJC5B, NEDD9, CCDC149, BCL9L, ZBTB1, TMCC2, SAMD9, ADAM28, ACP5, PLAAT4, POU3F1, GABRB2, GAS2L3, ITGA2, ECE1, TRIM5, ZC3H12C, ID1, MS4A7, MB, RAP2B, GIMAP2, HPCAL4, DMP1, CLIC5, C1orf226, ROPN1L, TNIP1, RUBCNL, GNG4, ZNF541, PHYHIP, PLPP1, EEPD1, MCF2L, DOCK3, SGIP1, TMEM140, ALG1L2, SUSD4, TRIM14, CIITA, NOS3, MYCBP2, OSMR, CARD10, UBTD1, LPL, GDF9, CCRL2, GJA1, PLSCR4, RET, TNFAIP2, S100B, CCL3, NIPAL1, CXCL8, LTC4S, CCL5, PHF24, PALD1, RHPN2, HCAR2, IFI35, NHLRC4, IFIT1, DIRAS1, CLEC12A, IGDCC4, SLC23A2, SAMHD1, RHOBTB2, GPNMB, DEPP1, SPIB, MEIS2, AQP3, EMX1, GPR55, IER3, IL1R1, LAT, GPRC5C, PGP, SOX9, CMPK2, C1GALT1C1L, CYTH4, EOMES, BCL11A, RAB11FIP4, ADAM10, AHDC1, FBXO38, TEX2, ATP10A, OSBPL7, DCSTAMP, NR2F6, SATB1, HES6, PLEKHA2, CABYR, TSC22D1, RGS1, DACT3, PRR12, ARMH1, SEMA6D, ETV7, MUC12, SLITRK5, DPYSL3, TWIST1, AGPAT5, RAMP1, SEC14L1, SPATA17, MEF2D, PLPP3, MEF2C, SLC30A3, PTP4A3, RND3, C6orf132, PLA1A, TNFSF18, EMB, EDIL3, SLC16A2, SLFN12, MDK, IPCEF1, PDE7B, GSTA4, ADO, IFITM2, ACOD1, P2RX4, PPM1M, HERPUD1, GDF7, PPP1R16B, CCL28, STEAP1, CCL4, GGT5, CSF3, GPR162, HOXA4, RSAD2, PMFBP1, TNFRSF4, BMP2, BCL2, TPM2, MID1IP1, FLT3, BAIAP2, IMP3, FAM217B, DENND4A, SLC9A3, NTN1, NRG1, SLC1A3, MYO1G, CCDC85B, RNF149, CLCN4, FCGR3A, SOCS3, C11orf86, CD58, ABCB9, PLAC1, ZNF546, EPB41L4B, ERG, SERPING1, SLC29A1, CCDC102B, RAB11FIP5, ATP6V0D2, IL32, PNOC, POPDC2, RAB3IL1, SYT1, KMO, EPS8L2, KCNK15, NHSL3, AQP9, GNAQ, TNXB, KCNQ4, PIGM, G0S2, PRG2, NOS2, PRRG4, CHD7, IL10, VIT, RAB6B, MGAM, ISG15, IFITM1, RAB7B, RUNX1, LTBR, BORCS6, SNX20, SYPL2, NCF1, PHF3, MX1, ZNF48, ECRG4, RAB44, NGEF, PI3, CXCL11, OGFRL1, EMILIN3, CDC20, CCDC112, UNCX, DIRAS2, STAT5A, KLF16, ARHGAP12, LTB, RREB1, PAX5, TMEM87B, FSTL1, IL1B, USP18, TBKBP1, CRACDL, ANKRD36B, PCDHB3, SUSD2, HSPB7, FAM53B, INSM2, ZKSCAN4, NTHL1, DRC10, WHAMM, ADAMTS6, TSPAN15, AMOTL2, CREG2, TMEM223, RADX, PEAK3, PTHLH, LRIG1, RARG, ABCG2, KCNMA1, EVA1A, ENTHD1, HCK, CACNA2D3, MGAT4C, CCL8, CACNA1E, MPZL1, IL6, GZMB, CIB3, DPY19L2, TOR4A, BATF3, SPP1, DHRS9, ZNF385A, COL5A3, CDC42EP3, EHHADH, NET1, NPHP3, KLHL6, CFAP91, AKAP9, LRRC73, SCUBE1, LRRC10B, UBA5, NPPC, GAPT, CHAC1, SWAP70, SLC2A6, EHMT2, CDH22, PHACTR4, IDH1, ZNF445, ANXA2R, CXCL1, C3AR1, PROS1, PI16, ZMYND8, PDP2, LZTS2, RUSC2, CD82, TMEM218, CTRC, SLC52A3, WIPI1, ARC, GNA14, LSAMP, RGS18, ECEL1, IL27, PRF1, ARID3B, TMEM163, TNF, TBX3, RAB27B, ALOX5, SLC20A1, PIERCE2, TMOD2, SMIM10, MSC, TXNIP, HOXA13, PTBP3, TMEM121B, LRG1, VWDE, GPR82, BHLHE41, MAP3K7CL, UBA7, BATF2, TMEM62, RFX7, POU2F2, SRGN, FYB1, LAMC3, MACC1, SLC26A11, TRIM25, TRAK2, CYP7B1, C3orf80, SNX2, PKDCC, RBM17, SIT1, MICAL2, IFI44, CHRM3, C9, FIGN, HOXA10, PMP22, RPS6KA1, FCGBP, TCF7L1, FCRLB, CHIT1, DAG1, ADGRG1, FGFBP2, HSD3B7, TRIM31, PPP1R3B, WWTR1, ELFN2, TNFSF10, PCDH7, MT2A, FA2H, FNDC1, SKI, CBR1, CD70, PROSER2, BMPR2, DMTN, CD274, CD36, CKAP4, CX3CL1, SLC30A1, P2RY6, BTG3, HOXA1, HERC5, DPEP1, SAC3D1, ADRA2A, MYBPC2, APLNR, HEY1, TLR5, GBP5, TNNC1, POLR1F, ZNF74, MAGEE1, DAPP1, SPIN4, VWA8, SELE, FAM184B, SHC4, GNG11, BARX1, GSDME, MAP1A, CMKLR1, RTKN, TNFSF13B, TNS3, CCL20, GOLGA8R, RUNX2, GRM4, ADGRD1, LASP1NB, TBXA2R, ELP3, FGD3, PLA2G15, DNAAF1, SLAMF9, LSP1, TBL2, SOX18, PABPC4L, TEX9, ZFP14, TIMP3, C21orf91, GPR35, GUCY1A2, MTMR10, SP110, MPEG1, IRF2BP2, PARP8, BCL2A1, ZSCAN31, MBP, PRMT2IP, NECAB1, OR52K1, SLC35F3, KLHL41, LRRFIP1, ICAM5, PERP, CORO2B, PRR32, NCALD, MT1F, CHST13, TMEM106A, CD300LF, RAG1, BAALC, CEBPA, DGKZ, CCDC68, EPM2AIP1, MYCL, KCNK6, CCL1, ZBTB7C, DZANK1, CDK14, SLC2A3, RTL3, FANCE, TESC, ACAD11, ETV3L, RPS6KA2, USP2, SERPINB1, EVI2A, CLSTN3, CALML5, GPR132, LGMN, ARL4C, TSKU, NMUR1, DSP, TRIM54, CCDC88C, CACNA1G, GFRA2, SPRY4, PCP2, SLC13A3, KCNIP3, CXCL3, TNRC6B, NT5E, NTNG2, CD69, CACNB1, ZNF503, SHROOM3, FNIP2, PARP14, TSPAN1, SRPX2, NSD1, EPB41L1, STAP1, FAM20C, LOXL4, STEAP2, IFI16, RASSF3, NFKB1, NRROS, ATP1B4, GJA3, EPHA10, STK26, F8A1, GFPT2, SLC6A13, VASH2, HIVEP2, SYCP2L, PLA2G7, WDR49, TIPE3, CPEB1, CHST12, SFRP4, IL3RA, CARD16, ATG9B, PTPN6, OAS1, FJX1, NKX3-1, ACSL1, ZNF366, PTGFR, TMEM132A, EMILIN1, CSF1, ZNF532, GOLGA8Q, HYDIN, PLAG1, HELB, NCOA7, SLC7A8, C16orf54, BIRC3, SFMBT2, PCDHB14, CLDN23, PLEKHF2, PILRA, RASL11B, MR1, TNFAIP6, LYN, PHACTR3, SOX12, VPS37D, ENHO, DNAJB6, CHKA, HPN, ZNF292, PRR5L, PDE3A, ARRB2, HK2, TNFSF15, PLA2G2C, BCL2L11, PCDHGA6, SRC, MNDA, CASP5, ADAMTS10, MBLAC2, DRAXIN, ADAMDEC1, GIMAP6, PGF, LGALS12, POPDC3, SUCNR1, PXDNL, PLEKHF1, ARL4A, GSG1L, EXOC3L1, FAXC, SH2D3A, COQ8A, CD1E, AXL, MEP1A, BTK, ICAM1, PTGES, CD83, OTUD1, MLC1, CLEC7A, TTC39C, DBH, ANKRD30B, CYP27B1, CCSAP, CBARP, HMSD, LZTS1, RGCC, YPEL3, NFKB2, NTRK1, MAP3K8, TNNT3, KREMEN1, HOMER2, RAB20, FCRLA, SNX30, AFAP1L1, RASD2, FBXO32, AMPD3, FGL2, SYNPO, TCF12, PNMA2, PPP1R1C, SERPINB8, DRAM1, OAS2, KAZN, IL33, SLC25A37, TNFSF14, SOHLH1, PPFIA2, NRP2, EFNB2, MDFI, ITIH4, CEACAM6, GPRIN3, PLEK, CCL3L1, AVPI1, RASGEF1C, NEURL3, GBP4, JMY, DACH1, NOVA2, FAM131B, ITPRID2, USP33, ZFP36L2, HERC6, EPB41L3, FYN, TIAM1, TMC5, LPAR5, RIGI, NAPSA, SORCS2, ABHD2, ADRA2C, NTRK2, SLC8A1, SIGLEC15, GARIN4, RCN1, DGLUCY, CXCL2, CD209, INKA1, NCOA3, INHBA, SLC43A2, PRICKLE1, KDM7A, JAK3, HBEGF, C1QTNF1, LILRA5, MYO18A, ADAMTS15, PRKCQ, KLF12, CDC42EP5, SNX33, PTGS2, SFRP1, HAMP, NR4A1, TEX11, ARAP3, UBL4A, PIP4K2A, RAB29, CRABP2, PGLYRP2, DMRTA2, NFATC3, IFIH1, AIM2, GIMAP1, NIBAN2, FRMD4A, ZFP69, LINGO1, RGS2, LMNB1, HAPLN3, FHL1, PXDC1, TWNK, IGFBP3, TGM2, KLF13, MYCBPAP, CHSY1, REL, CXCL10, GBP1, GIMAP8, CELF2, RASSF4, TGFB2, ANXA11, IQCN, ERAP2, TENT5A, SLC40A1, TSGA13, ID3, DLL1, IFNB1, NIFK, SYT17, KBTBD11, ANKRD33B, MMP8, SSPN, LASP1, SERPINE2, EPS8, MYC, ABCA13, SH3PXD2B, PLSCR1, PDGFB, LACC1, P3H2, TASL, FCAMR, ALPK1, XAF1, ZNF107, DGKI, GPR68, KDM6A, POLG2, OTOA, PARP9, DOK3, GLIS3, BRD3, ZMYM3, GPR153, EPDR1, RASL11A, PLAGL1, LIFR, OLFM2, GABRD, KIF21A, BCL2L1, CISH, BEND5, NR4A2, HS3ST3A1, C2CD4A, BMP8B, ROBO1, ANTXR2, RNF144A, PGPEP1, FCHSD2, MED14, HTRA4, MFSD2A, CD300A, GDPGP1, VGF, ZCCHC24, RASSF7, P2RY8, STUM, DUSP14, CD37, RANBP2, PCDHGA12, ACKR3, TGFBR2, ZNF362, NOP16, INIP, CTSW, TACC2, SLC4A7, FUT7, CD226, STARD5, ZSCAN30, MIF4GD, TPRN, DYSF, GPR85, MAGEF1, HAVCR2, FCGR1A, ADORA2B, CNKSR2, PTPRO, RARA, NAMPT, SLC11A1, PSMB9, BMI1, ARHGAP6, SLFN11, FGFR1, UBASH3A, FRMD6, EDNRA, MITF, SLC16A1, LNPEP, FGF18, GMPR, ARX, SYTL2, CES3, KCNF1, QRFP, ST6GALNAC2, TMEM154, BMP5, PID1, CRB2, AHNAK, P3H4, TNIK, GAREM1, TMEM229B, TSC22D3, KYNU, RNASE1, RTP4, PCDHB9, ZFP30, TLE1, SPTLC2, SPRY2, ICA1, CYP1B1, PLAU, KCNA3, SDSL, TBX1, TEC, DCAF16, USP3, RHOBTB1, STAT4, SP7, PLK3, ETV3, TIFAB, GRAMD1B, NT5DC4, HIP1
Column: 41587_2023_1964_MOESM3_ESM.xlsx-Supplementary_Table_2b-Supplementary_Table_2b_Downstream_gene_programs_from_knock-out_screen_Figure_5d

Genes (50): MYD88, TRPS1, ASH2L, MRPL51, MAPK1, ACTL6A, FAM50A, IRAK1, IKBKG, INPP5D, DHX15, CHUK, SEC61A1, SLC39A7, RELA, RNF31, AHR, YEATS4, ADCY4, FOS, RNF40, TANK, TRAF6, EHMT2, HMGB1, DNTTIP1, BYSL, MAP3K7, IL2RA, TMEM258, LACC1, ARPC4-TTLL3, KIDINS220, BUD13, CR1, STAT2, PPP2R1A, RBCK1, UBE2L3, LEO1, TYK2, RNGTT, RAB5C, VARS2, IRAK4, TIRAP, SFPQ, EGR1, RPSA, CBLL1
Column: 41587_2023_1964_MOESM3_ESM.xlsx-Supplementary_Table_2d-Supplementary_Table_2d_Perturbation_modules_from_knock-down_screen_Figure_5d

Paper: PMC11035494 (part 1 of 2)
